Paper: PMC6677164 (part 3 of 5)
Source: Rummagene, which extracts columns of genes from supplementary tables. Genes are given as human symbols even where the study used another organism, and not in the table's order.

Column: NIHMS1532636-supplement-Table_S7.xlsx-MP_all_SNPs-Unnamed_11
Caption: Supplementary Fig. 5a. In total, 16,471 non-neighboring gene targets are identified across all diseases (**Supplementary Table 7**)
Genes (1049): ABCC10, ABCF3, ABT1, ACBD6, ACKR1, ACO2, ACP7, ACSL5, ACSS2, ADAR, ADCY2, ADD3, ADGRB1, ADGRB2, ADGRL3, AFF3, AGAP1, AGBL2, AHCYL1, AJUBA, AK8, AKT3, AKTIP, ALCAM, ALDH6A1, ALMS1, ALOXE3, AMIGO1, AMT, ANAPC4, ANAPC7, ANGEL2, AP1G1, AP2M1, AP3B2, APBA1, APBB2, APEH, APOE, APPL2, ARAP1, ARB2A, ARFGEF2, ARHGAP15, ARHGAP39, ARHGEF11, ARHGEF15, ARID1A, ARID1B, ARID2, ARID4A, ARIH2, ARMC8, ARMH3, ARTN, ARVCF, ASB8, ASIC2, ATAD2B, ATAT1, ATF7IP, ATP1B2, ATP2A1, ATP2A2, ATP6V0B, ATP6V1C2, ATXN1L, ATXN2, ATXN2L, ATXN7L2, AUTS2, AVIL, AVL9, AZGP1, B3GALNT2, B4GALT7, BACE2, BAIAP2, BANK1, BBOF1, BBX, BCL11B, BDNF, BIRC6, BLID, BMP2K, BMPR2, BNIP3L, BRD3, BRD8, BRIP1, BRSK2, BRWD1, BSN, BTBD7, BTN1A1, BTN2A1, BTN2A2, BTN3A1, BTN3A2, BTN3A3, C12orf76, C14orf39, C1orf116, C2, C5orf34, C9orf153, CABCOCO1, CABP1, CACNA1H, CACNA1I, CACNA2D3, CACNA2D4, CACNB1, CADM2, CADM3, CADPS, CADPS2, CALN1, CALU, CAMK1D, CAMK2N1, CAMK2N2, CAMKV, CAMTA1, CBX5, CC2D1B, CCDC134, CCDC136, CCDC14, CCDC18, CCDC32, CCDC47, CCDC66, CCDC71, CCSER1, CCT7, CD180, CD248, CD40, CD47, CDC14B, CDC23, CDC42, CDC42SE2, CDH22, CDH4, CDH7, CDH8, CDK12, CDK2AP1, CELF4, CELSR3, CENPW, CEP170, CEP192, CEP57, CERS2, CFAP157, CFAP221, CFAP251, CHCHD3, CHD2, CHL1, CHORDC1, CHRNB1, CHST10, CHST8, CHUK, CILP2, CKAP2L, CKB, CLCN2, CNIH2, CNNM3, CNOT4, CNTN2, CNTN4, CNTNAP2, COG5, COL11A1, COL16A1, COL1A2, COQ5, COQ8A, CORO1C, CORO7, COX5A, CPD, CPEB1, CPN1, CPNE1, CPNE3, CPNE4, CPNE7, CREB3L1, CRHR1, CRIM1, CRTC1, CSE1L, CSGALNACT1, CSMD2, CSRNP3, CTBP2, CTC1, CTNNA1, CTNNB1, CTNND1, CTPS1, CTRL, CUL3, CYB561D1, CYP2D6, CYRIB, CYSTM1, DAB1, DAG1, DBN1, DBNDD1, DCAF5, DCC, DCLK1, DCP1A, DDN, DDX17, DDX18, DDX27, DDX42, DEDD, DEFB134, DENND4A, DENND4B, DENND5B, DEPDC1B, DEPDC5, DERA, DGCR8, DGKD, DHRS7, DHX30, DIPK2A, DIS3L, DISP2, DLG1, DLG2, DLL4, DMAP1, DMXL2, DNAH1, DNAH11, DNAJA4, DNAJB12, DPEP3, DPP10, DPP4, DPY19L3, DPYD, DPYSL4, DR1, DRD2, DUS2, DUSP14, DUSP6, DYNLL1, DYSF, DYTN, DZIP1L, DZIP3, ECE2, EDEM3, EEA1, EEF1AKMT2, EFNA5, EGFLAM, EGR3, EHBP1, EIF4B, EIF4E, EIF4E2, EIF5B, ELAPOR2, ELAVL2, ELOVL7, ELSPBP1, EML6, EPHA10, EPN2, EPRS1, ERBB3, ERCC8, ERI3, ESPNL, ESYT3, ETF1, ETFBKMT, ETV1, EXD2, EXD3, EXOC4, EYS, FAM120A, FAM167A, FAM180A, FAM184A, FAM193A, FAM219B, FAM43B, FAM53B, FANCA, FAP, FARP1, FASTKD2, FBXL19, FBXL20, FBXL5, FBXO41, FCHO1, FGF18, FHIP1A, FIGN, FLNC, FLOT1, FLOT2, FMNL3, FNBP4, FNIP2, FOXO3, FOXO6, FOXP1, FTSJ3, FZD6, GABBR1, GABRB1, GAD1, GADD45G, GALNT13, GATAD2A, GATAD2B, GATB, GBF1, GBX2, GCC1, GCH1, GGNBP2, GGT7, GJC1, GKAP1, GLCCI1, GMPS, GNAI2, GNAT1, GNB5, GNPDA2, GOLGA3, GOSR1, GP1BA, GPC5, GPM6A, GPN2, GPR137B, GPR158, GPR19, GPR26, GPR52, GPX1, GRID1, GRIK2, GRIK4, GRIN2A, GRIN3A, GRK6, GRM3, GRM8, GSDMB, GSDME, GSG1L, GSTO1, GTF2I, H1-2, H1-5, H1-6, H2AC1, H2AC16, H2AZ2, H3C11, H4C12, H4C2, H4C4, HABP4, HACD3, HARS1, HARS2, HAT1, HAUS4, HBEGF, HBP1, HCRTR1, HDGFL3, HES7, HFE, HHLA2, HIGD1B, HK3, HLA-F, HMGCS1, HMGN4, HNRNPA1, HNRNPD, HS3ST5, HSD17B11, HSDL1, HSF5, HSPA9, HTR1B, HTT, IER5L, IFNL3, IFT81, IGF2BP1, IGF2BP2, IGIP, IGSF21, IGSF23, IGSF9B, IHO1, IK, IKZF4, IL1A, IL27, INAVA, INO80, INPP5D, INTS14, INTS2, IP6K1, IP6K2, IPO13, IPO9, IRAK1BP1, IRF2BP2, ISCA1, IST1, ITGB7, ITIH1, ITPRIPL1, IVD, JMJD1C, KANSL1, KCNB1, KCNC4, KCNH3, KCNIP2, KCNJ3, KCNN2, KCNT1, KDM4A, KDM4B, KDM4C, KIF1A, KIF20A, KIF20B, KLC1, KLF9, KLHDC8B, KLHL2, KLHL32, KMT2D, KMT2E, KMT5A, KNL1, KNTC1, KPNA1, KPNA2, KPNB1, KTI12, L3MBTL3, LAMB2, LARGE1, LARS1, LDB1, LHFPL2, LHX5, LINGO1, LMF1, LMO3, LMX1A, LONRF2, LRP1B, LRP5, LRPPRC, LRRC37A, LRRC4, LRRC7, LRRC8B, LRRC9, LRRIQ3, LRRN2, LRTM2, LSM4, LY6H, LYZL1, MACROD1, MAD1L1, MADD, MAN2A1, MANBA, MANEAL, MAP1A, MAP1S, MAP4, MAP9, MAPKAP1, MAPRE3, MAPT, MARS2, MAST3, MAST4, MBNL2, MBTPS1, MCM9, MCRS1, MCTP1, MDFIC, MDGA1, MDH1B, MED15, MEF2C, METTL13, METTL23, MEX3C, MFAP3L, MGAT3, MGAT4C, MICB, MISO1, MIX23, MMACHC, MNT, MOG, MORC2, MPHOSPH9, MPI, MRM1, MRTFA, MSRA, MST1, MST1R, MTCH2, MTF2, MTMR2, MTMR4, MTRFR, MUL1, MXD3, MYBPC3, MYBPHL, MYLK, MYO18A, MYO18B, MYO19, MYO6, MZF1, NANOS3, NAV2, NBEAL2, NCAM1, NCAM2, NCAPG, NCAPH, NCKIPSD, NCOA2, NCOA6, NDUFA6, NDUFAF2, NDUFS3, NEDD4L, NEGR1, NEK4, NET1, NF2, NFIA, NFIC, NFIX, NFS1, NGEF, NICN1, NIPSNAP1, NIT1, NKX2-1, NKX2-8, NLN, NME5, NME9, NMS, NOL4L, NOTO, NOVA1, NPC1, NPEPPS, NPIPB8, NPLOC4, NPM1, NPM3, NR1D2, NRXN2, NRXN3, NSD1, NSF, NTRK2, NUDT17, NUDT9, NUP160, NUP210, NUP210L, NUPR1, NUTF2, NYAP2, OGA, OLFM1, OPA1, OPN1SW, OR10J1, OR12D2, OR12D3, OR14J1, OR2B2, OR2B3, OR2J1, OR2J2, OR5B17, OR5B3, ORC3, OSBP2, OSBPL3, OTOL1, OTUD7B, OTX2, OVOL1, P4HTM, PABPC1, PAIP1, PAK5, PALM, PAM, PAPOLG, PARN, PAX4, PAX5, PBRM1, PBX4, PCCA, PCGF3, PCIF1, PCK2, PCYOX1, PDE1A, PDE1C, PDE4B, PDIA3, PDIA6, PDK2, PDLIM7, PDS5A, PEF1, PELI2, PFDN1, PFKFB2, PFKM, PGBD1, PHACTR1, PHACTR3, PHF2, PHF20, PHF20L1, PHIP, PI4K2B, PIGL, PIK3C2G, PIK3R2, PISD, PITPNM2, PITX3, PKP4, PLA2G15, PLAC8L1, PLEKHM3, PLEKHO1, PLEKHS1, PLTP, PLXNB1, PLXNB2, PNO1, POLR2A, POLR3B, POLR3C, POLR3H, POM121L2, POP5, POR, POU3F2, POU6F2, PPA2, PPIA, PPIP5K2, PPL, PPM1E, PPM1M, PPP1R16A, PPP2R1B, PPP2R2B, PPP2R2D, PPP3R1, PPP3R2, PPP4R1, PPP6R3, PRDM14, PRDX1, PREX1, PRKAG1, PRKAG2, PRKAR2A, PRKCB, PRKD1, PRMT5, PRPF40B, PRR12, PRR14L, PRR7, PRRC2C, PSEN1, PSKH1, PSMA5, PSMD14, PSMD2, PSMG1, PTCH1, PTK2, PTPN1, PTPRF, PTPRK, PTPRO, PURA, PURB, QKI, QRICH1, RAB11A, RAB11FIP5, RAB21, RAB3B, RABEP2, RABGAP1L, RAD51, RAD51C, RAI1, RANBP1, RANBP17, RAPGEF4, RAPGEF6, RAPGEFL1, RARS2, RASD2, RBFOX1, RBFOX2, RBL2, RBM23, RBM27, RBM39, RBM5, RBM6, RBMS1, RC3H1, RCOR3, REEP3, RELN, RERE, REV1, REXO1, RFTN2, RGS17, RGS6, RHEBL1, RHOA, RIN1, RMC1, RMDN1, RMDN3, RNF10, RNF123, RNF216, RNF39, RNF43, RP9, RPP21, RPS19BP1, RPS26, RPUSD2, RRAS, RRM2B, RSRC2, RTBDN, RTN1, RTN4, RUNX1T1, RXRA, SALL1, SALL3, SANBR, SATB2, SCAF11, SCAMP1, SCAMP2, SCAND1, SCG3, SCLY, SCMH1, SCN1A, SCN2A, SDCCAG8, SDK1, SEH1L, SELENOH, SEMA3F, SETD2, SFI1, SFMBT1, SFN, SGF29, SH2B1, SH2B3, SH3D19, SHANK3, SHISA4, SHTN1, SIK2, SIPA1L3, SIX6, SKAP1, SKIC8, SLC17A1, SLC17A3, SLC17A4, SLC22A23, SLC22A7, SLC24A1, SLC25A20, SLC25A35, SLC26A6, SLC33A1, SLC39A13, SLC39A8, SLC4A10, SLC7A13, SLFNL1, SMARCD2, SMCHD1, SMDT1, SMG7, SMIM15, SMYD5, SND1, SNRNP200, SNX29, SNX8, SOAT2, SORCS3, SORT1, SP4, SPATS2L, SPECC1, SPMIP2, SPNS1, SPPL2A, SPPL2C, SPRED2, SREBF1, SREBF2, SRGAP3, SRPK2, ST3GAL3, ST6GAL2, STAB1, STAG1, STARD10, STAU1, STH, STIMATE, STK24, STK32B, STK38L, STK4, STMND1, STOX2, STRADA, STRIP1, STUM, STX1B, STX4, STXBP1, SULT1A1, SUPT16H, SUPT4H1, SYNDIG1L, SYNRG, SYPL2, SYT1, SYT7, SYTL2, TAB1, TADA2A, TANC2, TANK, TBC1D9B, TBCE, TBL1XR1, TBR1, TCERG1L, TCF20, TCF25, TCF4, TCF7L2, TCP11L2, TEAD1, TESK2, TET2, TEX14, TFAP2B, TFDP2, TGFBRAP1, THOC5, THSD7A, THSD7B, TINAGL1, TKT, TLK1, TLK2, TMBIM6, TMED5, TMED9, TMEM120B, TMEM126A, TMEM127, TMEM160, TMEM161B, TMEM163, TMEM170B, TMEM177, TMEM200C, TMEM245, TMEM267, TMEM63C, TMEM81, TMIGD1, TMTC4, TNIP2, TNRC6A, TNRC6C, TOB2, TP53BP1, TRAF5, TRAIP, TRIM15, TRIM26, TRIM31, TRIM37, TRIM40, TRIOBP, TRPS1, TSFM, TSKU, TSNARE1, TSPAN13, TTC21B, TTC29, TTLL7, TUBB, TUSC2, TUT4, TUT7, TXNDC12, UBD, UBE2E1, UBN1, UBR5, UBXN2A, UIMC1, USP28, USP4, USP40, VAC14, VASH2, VAX1, VPS37D, VPS45, VPS54, VRK2, VWA5A, VWA5B2, WASHC4, WBP2NL, WDHD1, WDR19, WDR55, WDR6, WDR76, WDR82, WNK2, WRN, WWP1, XPNPEP1, XRCC6, YIPF7, YOD1, ZAP70, ZBTB38, ZC3H7A, ZCCHC8, ZDHHC18, ZDHHC5, ZEB1, ZFP57, ZFP64, ZFYVE9, ZKSCAN4, ZMAT2, ZMIZ2, ZNF165, ZNF19, ZNF24, ZNF322, ZNF335, ZNF346, ZNF354B, ZNF391, ZNF396, ZNF397, ZNF438, ZNF638, ZNF648, ZNF668, ZNF709, ZNF740, ZNF800, ZNF821, ZNFX1, ZNHIT3, ZSCAN16, ZSCAN31, ZSCAN9, ZSWIM6

Column: NIHMS1532636-supplement-Table_S7.xlsx-PD_GWAS_SNPs-Unnamed_9
Caption: Supplementary Fig. 5a. In total, 16,471 non-neighboring gene targets are identified across all diseases (**Supplementary Table 7**)
Genes (81): ACMSD, ARHGAP27, BCKDK, BIN3, BST1, BTNL2, CA8, CAB39L, CCDC82, CLEC19A, CNKSR3, CNTN1, COL3A1, CRHR1, CTSB, CYP17A1, DDRGK1, DGKQ, DLG2, FAM47E, GAK, GBA1, GBF1, GPNMB, GPR65, HIP1R, HLA-DRA, HLA-DRB1, HLA-DRB5, HSD17B1, INPP5F, IP6K2, ITGA8, ITIH1, ITPKB, KCNN3, KLHDC1, KRTCAP2, LHFPL2, LRRK2, MAP4K4, MAPT, MCCC1, MED13, MMRN1, MUC19, MX2, NDUFAF2, NSF, NUCKS1, OR9Q1, PAM, PRSS53, QSER1, RAB25, RAB29, RFX4, RIT2, SATB1, SCN2A, SH3GL2, SIPA1L2, SLC2A13, SLC41A1, SLC50A1, SNCA, SPPL2C, SREBF1, SSC4D, STARD5, STH, STK39, TAS1R2, TIAL1, TMEM175, TMEM229B, TMPRSS9, TPM1, TRAPPC2L, WNT3, ZNF165

Column: NIHMS1532636-supplement-Table_S7.xlsx-PD_GWAS_SNPs-Unnamed_11
Caption: Supplementary Fig. 5a. In total, 16,471 non-neighboring gene targets are identified across all diseases (**Supplementary Table 7**)
Genes (32): BIN3, CAB39L, CRHR1, CTSB, CYP17A1, DDRGK1, DGKQ, FAM47E, GAK, GPR65, HLA-DRA, INPP5F, IP6K2, ITIH1, ITPKB, LRRK2, MAP4K4, MCCC1, MMRN1, MX2, NSF, NUCKS1, RAB25, RAI1, SH3GL2, SLC41A1, SLC50A1, SPPL2C, STK39, TMEM175, TMEM229B, TPM1

Column: NIHMS1532636-supplement-Table_S7.xlsx-PD_all_SNPs-Unnamed_9
Caption: Supplementary Fig. 5a. In total, 16,471 non-neighboring gene targets are identified across all diseases (**Supplementary Table 7**)
Genes (129): ACMSD, AGAP1, ARHGAP27, AS3MT, BCKDK, BIN3, BORCS7, BST1, BTNL2, CA8, CAB39L, CCAR2, CCDC82, CLEC19A, CNKSR3, CNTN1, COL3A1, CRHR1, CTSB, CYP17A1, DDRGK1, DGKQ, DLG2, EGR3, ELOVL7, ERCC8, FAM47E, GAK, GBA1, GBF1, GCH1, GIN1, GLT8D1, GNL3, GPNMB, GPR65, H2BC13, HIP1R, HLA-DQB1, HLA-DRA, HLA-DRB1, HLA-DRB5, HSD17B1, INPP5F, IP6K2, IPCEF1, ITGA8, ITIH1, ITIH3, ITIH4, ITPKB, JRKL, KANSL1, KAT8, KCNN3, KLHDC1, KLHL7, KRTCAP2, LAMP3, LDLRAD1, LHFPL2, LMNA, LRRK2, LZTS3, MAML2, MAP4K4, MAPT, MCCC1, MED13, MMRN1, MUC19, MX2, NCKIPSD, NDUFAF2, NEK4, NSF, NT5DC2, NUCKS1, OR9Q1, PAM, PBRM1, PLEKHM1, PM20D1, PPIP5K2, PRKAR2A, PRSS53, PRSS8, QSER1, RAB25, RAB29, RAI1, RAP2A, RFX4, RIT2, SATB1, SCN2A, SH3GL2, SIPA1L2, SLC2A13, SLC41A1, SLC45A3, SLC50A1, SNCA, SPCS1, SPPL2C, SREBF1, SSC4D, STARD5, STH, STK39, STX1B, STX4, TAS1R2, TCEANC2, TIAL1, TMEM163, TMEM175, TMEM229B, TMPRSS9, TOX3, TPM1, TRAPPC2L, UQCC5, VKORC1, WNT3, ZBTB7B, ZNF165, ZNF646, ZNF668

Column: NIHMS1532636-supplement-Table_S7.xlsx-PD_all_SNPs-Unnamed_11
Caption: Supplementary Fig. 5a. In total, 16,471 non-neighboring gene targets are identified across all diseases (**Supplementary Table 7**)
Genes (67): AGAP1, ARHGAP27, BIN3, BTNL2, CAB39L, CCAR2, CCDC82, CNTN1, CRHR1, CTSB, CYP17A1, DDRGK1, DGKQ, ELOVL7, ERCC8, FAM47E, GAK, GCH1, GIN1, GNL3, GPNMB, GPR65, HLA-DRA, INPP5F, IP6K2, ITIH1, ITIH4, ITPKB, KANSL1, KAT8, KLHL7, LRRK2, LZTS3, MAP4K4, MAPT, MCCC1, MMRN1, MUC19, MX2, NCKIPSD, NEK4, NSF, NUCKS1, PAM, PBRM1, PLEKHM1, PM20D1, PPIP5K2, PRKAR2A, RAB25, RAB29, RAI1, SCN2A, SH3GL2, SIPA1L2, SLC41A1, SLC45A3, SLC50A1, SPPL2C, STH, STK39, STX1B, STX4, TMEM175, TMEM229B, TPM1, ZNF668

Column: NIHMS1532636-supplement-Table_S7.xlsx-SCZ_GWAS_SNPs-Unnamed_9
Caption: Supplementary Fig. 5a. In total, 16,471 non-neighboring gene targets are identified across all diseases (**Supplementary Table 7**)
Genes (416): ACKR3, ACTL7A, ADAM10, ADAMTS16, ADCK1, ADCY1, ADGRL2, ADGRV1, AGAP1, AGER, AJAP1, AKAP6, AKT3, ALMS1, ALPK3, AMBRA1, ANK3, ANKRD23, ANO4, ARHGEF10L, ARHGEF26, ARL3, AS3MT, ASAP1, ASPG, ATAT1, ATP2A2, ATP6V1E2, B3GAT1, BAK1, BCL11A, BCL11B, BCL9, BNIP3L, BORCS7, BRD1, BTN2A1, BTN2A2, BTN3A1, BTN3A2, BTNL2, C11orf21, C11orf87, C1orf167, C2, C3orf38, C6orf15, CAAP1, CABLES1, CACNA1B, CACNA1C, CACNA1I, CACNB2, CALN1, CAND1, CCDC102B, CCDC126, CCDC175, CCDC39, CD46, CDH22, CEACAM21, CENPM, CEP41, CHRNA2, CHRNA3, CHRNA5, CLCN3, CLSTN3, CLU, CNKSR2, CNNM2, CNOT1, CNTN2, CNTN4, CNTNAP5, CORO7-PAM16, CPEB1, CSMD1, CUL3, CWC22, CYP26B1, CYP2D6, DAXX, DCAF6, DDR1, DELE1, DGKI, DGKZ, DKK1, DLG2, DMTF1, DNAJA3, DOCK4, DPP4, DPYD, DRD2, DYNC2H1, EEF1A2, EFR3B, EHMT2, ELAVL4, EMB, EMX1, EPC2, EPHX2, EPN2, EPO, ETF1, EXOC4, EYS, F2, FABP6, FAM177A1, FAM178B, FAM184A, FAM53C, FES, FEZ1, FEZF1, FGFR1, FHIT, FOXO3, FOXP1, FTCDNL1, FURIN, FUT9, FXR1, FYN, GABBR1, GALNT10, GALNT2, GID4, GIGYF1, GIGYF2, GLIS3, GNE, GNG7, GPM6A, GRAMD1B, GRB10, GRIA1, GRIK3, GRIN2A, GRM3, GSDME, GTF2H4, H2AC15, H2AC16, H2BC13, HECW2, HFE, HHAT, HLA-A, HLA-B, HLA-C, HLA-DMA, HLA-DMB, HLA-DOA, HLA-DOB, HLA-DQA1, HLA-DQA2, HLA-DQB1, HLA-DRA, HLA-DRB1, HLA-DRB5, HLA-G, HMGN4, HPF1, HS6ST1, HSPD1, IGF1, IGSF9B, IL20RB, IMMP2L, INHBA, IPO8, ITIH1, ITIH3, ITIH4, JAKMIP3, JDP2, KALRN, KCNB1, KCNG2, KCNIP1, KCNMB1, KCTD12, KCTD13, KDM3B, KDM4A, KDM4C, KIT, KSR2, L3MBTL2, LAMP5, LEMD2, LETM2, LINGO2, LMO7, LRP4, LRRTM3, LSM1, LTN1, LUZP2, MAD1L1, MAGI2, MAN2A1, MAU2, MDC1, MDK, MEF2C, MEGF10, MGAT5, MICB, MMP16, MPHOSPH9, MROH8, MRTFA, MSH5, MSI2, MSRA, MTRFR, MUC21, MUC22, MUCL3, MYO1H, NAB2, NEU1, NFATC3, NFKB1, NGEF, NKAPL, NLGN1, NMB, NOL4, NOS1, NOSIP, NOTCH4, NPC1L1, NPVF, NRGN, NT5C2, NTRK3, OPCML, OPRD1, OR10C1, OR12D2, OR12D3, OR14J1, OR2J2, OSCP1, PAK6, PBRM1, PBX2, PCDH7, PCDHA1, PCNX1, PDE4B, PEPD, PHACTR3, PJA1, PLCH2, PLCL1, PLEKHA5, PNO1, POM121L2, POP7, PPDPF, PPM1M, PPP1R11, PPP1R13B, PPP1R16B, PPP1R3A, PPP2R2B, PRDM14, PRORP, PROX1, PRRC2A, PRRT1, PRSS16, PSCA, PSD3, PSMB9, PSORS1C1, PTBP2, PTPRF, QPCT, RALGAPA2, RALGPS1, RASSF1, RBFOX1, RBM38, RBMS3, RELN, RENBP, RERE, REV3L, RFESD, RFT1, RGS6, RIMS1, ROBO1, RPP21, RPS19BP1, RTKN2, RTN1, SATB2, SCAND3, SDCCAG8, SF3B1, SFMBT1, SFTA2, SGCD, SH3GL2, SH3RF3, SHMT2, SLAMF1, SLC17A3, SLC1A1, SLC32A1, SLC39A8, SLC45A1, SLC7A6, SLC9B1, SLCO1B3, SLCO6A1, SLITRK1, SMIM15, SNAP91, SNED1, SNORC, SNTB1, SNX19, SNX29, SOX13, SPATA31D1, SPATA31G1, SPATS2L, SPECC1, SPG7, SPTLC1, SPTLC2, SRPK2, SRR, STAG1, STIM2, STT3A, STX2, STXBP5L, SUFU, SYNE1, SYNGAP1, TAB1, TAOK2, TBC1D2, TBC1D5, TBX1, TBXAS1, TCF20, TCF4, TENM2, TENM3, TEP1, THEM4, THOC7, THUMPD2, TMEM219, TMPRSS5, TMTC1, TMX2, TNIK, TNKS, TNXB, TRANK1, TRAPPC3, TRIM10, TRIM26, TRIM31, TRIM8, TRPM6, TSBP1, TSNARE1, TSPAN18, TTC12, TUSC3, TWF2, UBD, UFM1, UGGT1, UXS1, VPS45, VRK2, XKR6, YWHAE, ZBED4, ZC3H7B, ZDHHC2, ZEB2, ZFAND2B, ZFP57, ZFPM2, ZNF292, ZNF318, ZNF350, ZNF391, ZNF536, ZNF572, ZNF664, ZNF740, ZNF804A, ZNF823, ZSCAN31, ZSCAN9, ZSWIM6, ZWINT

Column: NIHMS1532636-supplement-Table_S7.xlsx-SCZ_GWAS_SNPs-Unnamed_11
Caption: Supplementary Fig. 5a. In total, 16,471 non-neighboring gene targets are identified across all diseases (**Supplementary Table 7**)
Genes (129): ACTL7A, ADCK1, ADGRV1, AGAP1, AGER, AKT3, ALPK3, ASPG, ATP2A2, BCL9, BTN2A1, BTN2A2, BTN3A1, C1orf167, C2, C6orf15, CACNA1B, CACNA1I, CACNB2, CCDC175, CCDC39, CDH22, CENPM, CEP41, CHRNA2, CHRNA3, CNNM3, CNOT1, CNTN2, CNTN4, DNAJA3, DOCK4, EEF1A2, EHMT2, ELAVL4, EPC2, EPN2, EPO, ETF1, FAM178B, FAM184A, FEZ1, FEZF1, FTCDNL1, GABBR1, GATAD2A, GID4, GNG7, HFE, HHAT, HLA-C, HLA-DMA, HLA-DOB, HLA-DQA1, HLA-DQA2, HLA-DQB1, HLA-DRB1, HLA-DRB5, HMGN4, IGSF9B, INHBA, ITIH1, ITIH4, KALRN, KCNG2, KCNIP1, KCNMB1, KCTD13, LEMD2, LETM2, LTN1, MAD1L1, MPHOSPH9, MUCL3, NEU1, NFKB1, NOTCH4, NT5C2, OPRD1, OR12D3, OSCP1, PHACTR3, PLCH2, POLR1H, POM121L2, PPDPF, PPM1M, PPP1R13B, PPP1R16B, PPP2R2B, QPCT, RASSF1, RERE, RFESD, RGS6, SDCCAG8, SFTA2, SLC17A3, SLC1A1, SLC45A1, SLC7A6, SNORC, SPG7, STT3A, STX2, SYNE1, TAB1, TAOK2, TCF20, TCF4, TEP1, THOC7, TMPRSS5, TMTC1, TRIM26, TRIM31, TSBP1, TSNARE1, TTC12, UXS1, ZC3H7B, ZFP57, ZNF292, ZNF318, ZNF350, ZNF664, ZNF740, ZNF823, ZSCAN31

Column: NIHMS1532636-supplement-Table_S7.xlsx-SCZ_all_SNPs-Unnamed_9
Caption: Supplementary Fig. 5a. In total, 16,471 non-neighboring gene targets are identified across all diseases (**Supplementary Table 7**)
Genes (671): ABCC10, ABT1, ACKR3, ACP6, ACRV1, ACTL7A, ACTL7B, ADAM10, ADAMTS16, ADAMTSL4, ADCK1, ADCY1, ADCY10, ADGRL2, ADGRV1, AGAP1, AGER, AGPAT1, AIF1, AJAP1, AKAP6, AKT3, ALG12, ALMS1, ALPK3, AMBRA1, ANAPC7, ANGPTL2, ANK3, ANKRD23, ANO4, AP3B2, ARC, ARHGEF10L, ARHGEF26, ARL3, AS3MT, ASAP1, ASPG, ATAT1, ATG13, ATP2A2, ATP2B2, ATP6V1E2, ATPAF2, ATXN7, B3GAT1, BAG4, BAG5, BAG6, BAK1, BCL11A, BCL11B, BCL9, BNIP3L, BORCS7, BRD1, BRD2, BRINP2, BTN1A1, BTN2A1, BTN2A2, BTN3A1, BTN3A2, BTN3A3, BTNL2, C11orf21, C11orf87, C1orf167, C1orf54, C2, C2orf69, C3orf38, C3orf49, C6orf15, CAAP1, CABLES1, CACNA1B, CACNA1C, CACNA1I, CACNA2D2, CACNB2, CALN1, CAND1, CARMIL1, CCDC102B, CCDC126, CCDC175, CCDC39, CCDC92, CCT8, CD46, CDH22, CDSN, CEACAM21, CENPM, CEP170, CEP41, CHADL, CHEK1, CHRM4, CHRNA2, CHRNA3, CHRNA5, CHRNB4, CIART, CISD2, CKAP5, CLCN3, CLCN6, CLP1, CLSTN3, CLU, CNKSR2, CNNM2, CNOT1, CNTN2, CNTN4, CNTNAP5, COA8, CORO7, CORO7-PAM16, CPEB1, CRIP3, CSMD1, CSNK2B, CSTPP1, CTCFL, CTNNA1, CTNND1, CUL3, CWC22, CYB561D2, CYP17A1, CYP26B1, CYP2D6, DAXX, DCAF6, DCP1A, DDR1, DDX28, DELE1, DGKI, DGKZ, DHX16, DKK1, DLG2, DMTF1, DNAAF10, DNAH1, DNAH11, DNAJA3, DNAJB5, DNAJC19, DOC2A, DOCK4, DPEP2, DPP4, DPYD, DRC3, DRD2, DRG2, DUS2, DYNC2H1, ECM1, EEF1A2, EFR3B, EGFL8, EHMT2, EI24, ELAPOR2, ELAVL4, EMB, EMX1, EPC2, EPHX2, EPN2, EPO, ESRP2, ETF1, EXOC4, EYS, F2, FABP6, FAM177A1, FAM178B, FAM184A, FAM53C, FANCG, FANCL, FES, FEZ1, FEZF1, FGFR1, FHIT, FIMP1, FKBPL, FOXO3, FOXP1, FTCDNL1, FURIN, FUT9, FXR1, FYN, GABBR1, GALNT10, GALNT2, GATAD2A, GHRH, GID4, GIGYF1, GIGYF2, GLIS3, GLT8D1, GLYCTK, GNAI2, GNB2, GNE, GNG7, GNL3, GPANK1, GPM6A, GPR150, GPSM3, GPX6, GRAMD1B, GRB10, GRIA1, GRIK3, GRIN2A, GRM3, GSDME, GTF2H4, H1-2, H1-5, H1-6, H2AC11, H2AC14, H2AC15, H2AC16, H2AC4, H2AC6, H2BC12, H2BC13, H2BC14, H2BC15, H3C10, H3C11, H3C12, H3C3, H3C8, H4C1, H4C11, H4C12, H4C13, H4C3, H4C8, HARBI1, HARS1, HARS2, HECW2, HEMK2, HFE, HHAT, HIRIP3, HLA-A, HLA-B, HLA-C, HLA-DMA, HLA-DMB, HLA-DOA, HLA-DOB, HLA-DQA1, HLA-DQA2, HLA-DQB1, HLA-DRA, HLA-DRB1, HLA-DRB5, HLA-F, HLA-G, HMGN4, HPF1, HS3ST5, HS6ST1, HSPA9, HSPD1, HYAL1, IER3, IFRD2, IFT81, IGF1, IGSF9B, IL20RB, IMMP2L, INHBA, INO80E, IP6K3, IPO8, ITIH1, ITIH3, ITIH4, JAKMIP3, JDP2, JMJD1C, KALRN, KCNB1, KCNG2, KCNIP1, KCNMB1, KCTD10, KCTD12, KCTD13, KDM3B, KDM4A, KDM4C, KIT, KLC1, KSR2, L3MBTL2, LAMP5, LEMD2, LETM2, LIN28B, LINGO2, LMO7, LRP4, LRRTM3, LSM1, LSM2, LSMEM2, LTN1, LUZP2, MAD1L1, MAGI2, MAN2A1, MANBA, MAP3K7CL, MAP7D1, MAS1L, MAU2, MCHR1, MDC1, MDK, MED19, MEF2C, MEGF10, MGAT5, MICB, MLN, MMP16, MOG, MPHOSPH9, MPP4, MROH8, MRPS21, MRTFA, MSH5, MSI2, MSRA, MTERF4, MTF2, MTHFR, MTRFR, MUC21, MUC22, MUCL3, MVK, MYO1H, NAB2, NCR3, NDUFAF7, NEK1, NEK4, NEU1, NFATC3, NFKB1, NGEF, NKAPL, NLGN1, NMB, NOL4, NOS1, NOSIP, NOTCH4, NPAS3, NPC1L1, NPVF, NRBF2, NRGN, NSD3, NT5C2, NT5DC2, NTRK3, NUCB2, OPCML, OPRD1, OR10C1, OR12D2, OR12D3, OR14J1, OR2B2, OR2B3, OR2B6, OR2H1, OR2J1, OR2J2, OR2J3, OSCP1, OTUD7B, PAK6, PASK, PBRM1, PBX2, PCCB, PCDH7, PCDHA1, PCDHA2, PCDHA3, PCDHA4, PCDHA5, PCDHA6, PCDHA7, PCDHA8, PCNX1, PDE4B, PEPD, PGBD1, PGM3, PHACTR3, PIK3C2A, PITPNM2, PJA1, PLA2G15, PLCB4, PLCH2, PLCL1, PLEKHA5, PLEKHO1, PNO1, POLQ, POLR1H, POM121L2, POP7, POU5F1, PPDPF, PPM1M, PPP1R11, PPP1R13B, PPP1R16B, PPP1R3A, PPP2R2A, PPP2R2B, PPP2R3C, PPP3R1, PPT2, PRDM14, PRKD1, PRKD3, PRKG1, PRMT7, PRORP, PROX1, PRPF3, PRR12, PRRC2A, PRRG2, PRRT1, PRSS16, PSCA, PSD3, PSMA6, PSMB9, PSORS1C1, PSORS1C2, PTBP2, PTPRF, QPCT, RALGAPA2, RALGPS1, RASSF1, RBFOX1, RBKS, RBL1, RBM38, RBMS3, RBP5, REEP2, RELN, RENBP, RERE, RETREG2, REV3L, RFESD, RFT1, RGS6, RIMS1, RNF5, ROBO1, RPN2, RPP21, RPRD2, RPS13, RPS19BP1, RTKN2, RTN1, S100A10, SAP130, SATB2, SCAND3, SDCCAG8, SEC11A, SELENOH, SF3B1, SFMBT1, SFTA2, SFXN2, SGCD, SH3GL2, SH3RF3, SHMT2, SLAMF1, SLC17A1, SLC17A2, SLC17A3, SLC1A1, SLC22A7, SLC32A1, SLC39A8, SLC44A4, SLC45A1, SLC7A6, SLC7A6OS, SLC9B1, SLC9B2, SLCO1B3, SLCO6A1, SLITRK1, SMIM15, SMPD3, SNAP91, SNED1, SNORC, SNTB1, SNX19, SNX29, SOX13, SP4, SPATA31D1, SPATA31G1, SPATA9, SPATS2L, SPCS1, SPECC1, SPG7, SPTLC1, SPTLC2, SRC, SRP54, SRPK2, SRR, STAG1, STAT6, STIM2, STT3A, STX2, STXBP5L, SUFU, SUGP1, SYNE1, SYNGAP1, TAB1, TAC3, TAOK2, TARS2, TBC1D2, TBC1D5, TBX1, TBXAS1, TCF19, TCF20, TCF4, TENM2, TENM3, TEP1, THEM4, THOC7, THUMPD2, TLCD3B, TLE1, TLR9, TM6SF2, TMEM219, TMEM243, TMPRSS5, TMTC1, TMX2, TNFRSF13C, TNIK, TNKS, TNXB, TOM1L2, TRAF3IP2, TRANK1, TRAPPC3, TRIM10, TRIM15, TRIM26, TRIM31, TRIM40, TRIM8, TRPM6, TSBP1, TSNARE1, TSPAN18, TTC12, TTLL6, TUSC3, TWF2, UBD, UBE2D3, UBE3B, UFM1, UGGT1, USP28, UXS1, VARS2, VCP, VPS45, VRK2, WDR73, WDR82, XKR6, YWHAE, ZBED4, ZBP1, ZBTB12, ZBTB9, ZC3H7B, ZDHHC2, ZDHHC5, ZEB2, ZFAND2B, ZFP57, ZFPM2, ZKSCAN3, ZKSCAN4, ZKSCAN8, ZMAT2, ZNF165, ZNF292, ZNF318, ZNF350, ZNF365, ZNF391, ZNF408, ZNF536, ZNF572, ZNF592, ZNF654, ZNF664, ZNF740, ZNF804A, ZNF823, ZNF93, ZSCAN12, ZSCAN2, ZSCAN23, ZSCAN31, ZSCAN9, ZSWIM6, ZWINT

Column: NIHMS1532636-supplement-Table_S7.xlsx-SCZ_all_SNPs-Unnamed_11
Caption: Supplementary Fig. 5a. In total, 16,471 non-neighboring gene targets are identified across all diseases (**Supplementary Table 7**)
Genes (360): ABCC10, ACRV1, ACTL6B, ACTL7A, ADAM10, ADCK1, ADCY1, ADCY10, ADGRV1, AGAP1, AGER, AKT3, ALG12, ALMS1, ALPK3, AMBRA1, ANAPC7, ANGPTL2, ANK3, AP3B2, ARC, ASAP1, ASPG, ATG13, ATP2A2, ATPAF2, BAG4, BAG6, BCL9, BNIP3L, BRD1, BRD2, BTN1A1, BTN2A1, BTN2A2, BTN3A1, BTN3A2, BTN3A3, C1orf167, C2, C2orf69, C3orf38, C3orf49, C6orf15, CABLES1, CACNA1B, CACNA1I, CACNA2D2, CACNB2, CALN1, CCDC102B, CCDC175, CCDC39, CCDC92, CCT8, CD46, CDH22, CEACAM21, CENPM, CEP41, CHRM4, CHRNA2, CHRNA3, CHRNA5, CKAP5, CLCN3, CLCN6, CNNM2, CNNM3, CNOT1, CNTN2, CNTN4, CPEB1, CRIP3, CSTPP1, CTNND1, CUL3, CWC22, CYP17A1, DCAF6, DCP1A, DDR1, DGKI, DGKZ, DHX16, DLG2, DMTF1, DNAAF10, DNAH1, DNAJA3, DNAJB5, DOC2A, DOCK4, DPEP2, DPP4, DRC3, DRD2, DUS2, ECM1, EEF1A2, EHMT2, ELAVL4, EMB, EPC2, EPN2, EPO, ETF1, F2, FAM177A1, FAM178B, FAM184A, FAM53C, FANCG, FANCL, FEZ1, FEZF1, FGFR1, FOXO3, FOXP1, FTCDNL1, FXR1, FYN, GABBR1, GALNT10, GATAD2A, GID4, GIGYF2, GLT8D1, GNG7, GNL3, GPX6, GRAMD1B, GSDME, H1-5, H1-6, H2AC16, H3C11, H4C12, HFE, HHAT, HLA-C, HLA-DMA, HLA-DOB, HLA-DQA1, HLA-DQA2, HLA-DQB1, HLA-DRA, HLA-DRB1, HLA-DRB5, HMGN4, HS3ST5, HSPA9, IGF1, IGSF9B, INHBA, INO80E, IP6K3, ITIH1, ITIH4, KALRN, KCNG2, KCNIP1, KCNMB1, KCTD10, KCTD13, KDM3B, KDM4A, LEMD2, LETM2, LIN28B, LMO7, LRP4, LSM2, LTN1, MAD1L1, MAN2A1, MANBA, MAP3K7CL, MAP7D1, MAS1L, MAU2, MLN, MOG, MPHOSPH9, MRTFA, MSI2, MTERF4, MTHFR, MTRFR, MUC21, MUCL3, MVK, MYO1H, NDUFAF7, NEK1, NEK4, NEU1, NFATC3, NFKB1, NGEF, NOL4, NOTCH4, NRBF2, NRGN, NSD3, NT5C2, OPRD1, OR12D3, OR14J1, OR2B2, OR2B3, OR2B6, OR2J1, OR2J2, OSCP1, OTUD7B, PASK, PBRM1, PCDHA1, PCDHA2, PCDHA3, PCDHA4, PCNX1, PEPD, PGBD1, PHACTR3, PIK3C2A, PITPNM2, PLCH2, PLEKHO1, PNO1, POLR1H, POM121L2, POP7, POU5F1, PPDPF, PPM1M, PPP1R13B, PPP1R16B, PPP2R2A, PPP2R2B, PPP2R3C, PPP3R1, PRKD3, PRMT7, PRPF3, PRR12, PRRC2A, PSCA, PTBP2, PTPRF, QPCT, RALGPS1, RASSF1, RBKS, RBL1, REEP2, RERE, RFESD, RFT1, RGS6, SATB2, SCAND3, SDCCAG8, SEC11A, SELENOH, SF3B1, SFTA2, SFXN2, SLAMF1, SLC17A2, SLC17A3, SLC1A1, SLC22A7, SLC32A1, SLC44A4, SLC45A1, SLC7A6, SLC7A6OS, SLC9B1, SLCO6A1, SMPD3, SNAP91, SNORC, SNX19, SPATA31G1, SPATA9, SPATS2L, SPECC1, SPG7, SRC, SRP54, SRPK2, STT3A, STX2, STXBP5L, SUGP1, SYNE1, TAB1, TAOK2, TARS2, TBC1D5, TCF19, TCF20, TCF4, TENM2, TEP1, THEM4, THOC7, TLCD3B, TM6SF2, TMEM219, TMEM243, TMPRSS5, TMTC1, TRANK1, TRIM15, TRIM26, TRIM31, TRIM40, TSBP1, TSNARE1, TTC12, TTLL6, UBD, UBE2D3, UBE3B, UXS1, VARS2, VCP, VPS45, VRK2, WDR73, WDR82, YWHAE, ZBP1, ZC3H7B, ZDHHC5, ZFAND2B, ZFP57, ZKSCAN4, ZKSCAN8, ZMAT2, ZNF165, ZNF292, ZNF318, ZNF350, ZNF365, ZNF391, ZNF592, ZNF654, ZNF664, ZNF740, ZNF823, ZSCAN12, ZSCAN2, ZSCAN23, ZSCAN31, ZSCAN9, ZSWIM6
